Paper: PMC7564376
Gene lists read by software from the paper's tables and supplementary files (Rummagene). Names were converted to human gene symbols, whatever the organism studied; row order is not kept.

Column: jcm-09-02877.nxml--Marker; jcm-09-02877.nxml--Leucocytes
Genes (6): CD14 CD19 CD4 CD8A IL17A IL4
